Paper: PMC9105902
Gene lists read by software from the paper's tables and supplementary files (Rummagene). Names were converted to human gene symbols, whatever the organism studied; row order is not kept.

Column: sensors-22-03465.nxml--Unnamed_2
Caption: of each cycle, the current values of potentiometers and control keys were assigned (see **Table 2**)  Control parameters of Prometeo: potentiometers are used to input continuous values, and keys are used to select the harmonic structureK1K2K3K4K5K6K7K8K9
Genes (6): KRT9, KRT4, KRT7, KRT3, KRT1, KRT5
